Paper: PMC10667097 (part 5 of 6)
Gene lists read by software from the paper's tables and supplementary files (Rummagene). Names were converted to human gene symbols, whatever the organism studied; row order is not kept.

Column: 41589_2023_1392_MOESM7_ESM.xlsx-Fig_5h-FDR_controlled_two-sided_t-test_5_FDR_cutoff_s0_0_1_Genes_colored_red_in_plot_are_highlighted_genes_labeled_in_plot_are_bolded
Caption: **Source data**  Statistical source data
Genes (1578): ATP6V1A, HRNR, TSR3, RACK1, ADD3, DDX56, FEM1A, BICD2, GPN1, MRPL46, BCS1L, PSMA7, YWHAB, PSMD11, ABL1, ATP6V1E1, MTPN, RBM10, DCAF4, RPS24, PHF3, DDX49, WRAP73, CCNT2, HNRNPU, ADI1, PCBP1, USP24, MYL6, WDR77, BMP2K, RTCB, HNRNPUL1, NACA, CSNK2A1, MED6, RABGEF1, FECH, ECH1, XPO7, PARK7, TCOF1, COPS5, VPS18, KRT18, PWP1, RPS18, RP9, CFAP20, SRSF11, FANCL, WDR81, LUC7L2, HPRT1, NOP58, BCAT1, ANXA11, FBXL20, MFAP1, SERPINB6, CUL1, LSG1, DPYSL5, TUBGCP2, ABT1, OPA1, ELP2, AP3B1, FTH1, EEF2, CDC16, LOC102724023, SNW1, CWF19L2, BUD31, PTBP1, GRHPR, EIF2S3, SNRPD2, SEPTIN7, ZWILCH, VPS16, FAM50A, NOPCHAP1, ACTG1, ACTL6A, DUT, CTPS2, SF3A3, ELP1, TRIM25, TRMT112, NUP98, GTF2F1, SRP9, BMS1, NUDC, PHGDH, SNRPD1, NFKBIE, GART, PRDX2, LETMD1, SERF2, PSMD12, PSMB6, IPO11, LRRC58, FEM1B, DDHD1, ALDH18A1, TECR, MRPS11, APPBP2, MED1, RPLP2, ALB, COMMD3, CDCA8, SDF4, FASN, PHB2, KLHL21, SSBP1, PHKA2, CACYBP, RPL23A, TRPC4AP, EXOC6, MCCC2, RBBP6, EIF1, AIMP1, SLC3A2, SPTBN1, APC, KLHDC10, XRCC6, RBBP4, SEPTIN2, LRRC14, CWC22, MYO9B, NKAPD1, DHCR7, AUP1, DTL, TAF7, TCHP, UCK2, DDB1, ELOB, TRAPPC3, RPAP3, KTN1, ZC3H15, ANXA1, THOP1, CCT8, WDR26, GRB10, ZNF207, PPIB, PIK3R2, GTF2F2, BRD4, ELOC, EIF3CL, GTF2E2, EIF2B4, SPC25, ZNRD2, PSMD14, HNRNPAB, GSR, INTS3, RALGAPB, PRPF4, RPS25, TPM3, ENO1, DDX39B, EHMT1, SNIP1, DCAF10, SPTB, AHNAK, HSP90AA1, PPIL1, PSMB3, PPIL3, THOC3, PSMB2, PRKRA, RPA3, HNRNPA1, ZER1, PPP6R3, FBXO9, ELAVL1, KRT16, CHUK, MCM6, H4C1, SUN1, PABPC1, LYAR, ANAPC10, SELENOH, SF3B5, ELP6, NUP62, NOB1, PSMB4, PPP6C, LMNA, NHERF2, IK, COG1, USP9X, KCTD5, TCP1, PNISR, BRD9, FAM133B, HMGN4, EDC3, SNRNP200, BYSL, IMMT, HAX1, MCCC1, FBXO5, DCAF16, PSMC6, NUCLEOLIN, RPL29, PCBP2, ANKRD52, TUBB4A, LRRC59, PANK4, HECTD4, SAMM50, TAF10, KHSRP, RPL11, CCNL1, DEK, ERCC1, RBM23, HPS3, RPS26, ACOX1, MRPL39, CBS, ARL1, GPKOW, KRT6A, NRDE2, SMC4, CIRSR, SND1, TMEM43, ISYNA1, PSMA1, GATAD2A, KRT5, CASP6, CALR, KEAP1, PSMC5, CUL7, MRPS31, RPS29, LSM3, CDK5RAP2, TRAPPC12, NOSIP, SQLE, VPS41, PRP4K, ARHGAP19, DDX41, EIF2S1, PTOV1, COPS2, HNRNPF, INTS6, ZRANB2, PHRF1, LAMTOR5, DPM1, BRK1, TRIP11, CARM1, PDS5B, PRDX6, PSMC4, NASP, ZFYVE26, DDX1, DCAF7, PDAP1, EIF3D, ANAPC7, AP5Z1, POLRMT, CDK17, HNRNPM, IMPDH1, CRKL, HAUS7, KRT14, NMT2, UBXN7, MARS1, SNRPF, SLX9, PRMT1, TRIM44, UBR5, WRNIP1, DHX8, RASGRP2, CT45A6, SPTA1, TTLL12, DHX30, SLU7, IRAK1, SERPINC1, DGKZ, SF1, DIMT1, RPA2, SNRPC, AP3D1, EXOC4, PDE4DIP, AGAP3, MED14, SEC24C, SRP72, PHF5A, GEMIN2, ZZEF1, DHX9, HIRA, TRAP1, TRIM28, MRPL40, SRSF4, CYFIP2, NME2, FLOT1, MSN, BUB3, STAT5B, TUBB, OAT, FRA10AC1, MAGEA6, MRPS7, CDC42BPG, ZFHX3, DCAF12, NFKB1, GLRX3, RPS4X, TUBA1C, RPL3, ESYT1, UFD1, CLUH, ZMAT2, THRAP3, S100A9, MCM3, OCRL, RPL38, RPN1, UPF3B, PSMD7, PC, VDAC2, CAPN1, PES1, AAR2, PSMC3, CSTF1, KIF5B, PSMD6, CLK3, PIN4, UCHL5, SKP1, LRPAP1, PCMT1, GOLGA2, ELOF1, LMNB1, TFB2M, MPRIP, NUP43, TEC, DDX3X, MCM7, SERPINB9, UBE2M, RBM42, INTS14, RAD54L, SLC25A6, DNAJB1, EZR, PRPF38A, HMGA1, ZC3H4, DDX55, SNRPD3, MED12, PRCC, GPATCH1, TFIP11, HMGB3, USP11, BIRC6, CCT5, HEMGN, HTATSF1, HUWE1, CPSF1, C1orf35, PFN1, MYH9, PSMB5, JUP, NBAS, NT5DC2, KHDRBS1, SRSF1, WDR6, CYCS, FEM1C, SACK1D, SUB1, ABCF2, SCAF1, PPP6R2, RPL18A, NUP88, RPS3, DHX40, CDC34, HYCC1, MORF4L1, ATP6V0A1, WDR24, RPL8, KCTD10, ATP5IF1, IDH3B, TRAF2, USP7, CNOT10, SCRIB, CHD4, ATP5F1C, RBM17, CCNT1, CTNNB1, FLG2, MEAF6, VPS13B, PSMA6, EEF1A1, BRCC3, COPB2, PRDX1, FASTKD1, CAND1, DYNLL1, HNRNPK, PLPBP, DCAF5, KIDINS220, CASP14, RPS23, CDC40, RPS13, NOLC1, CSE1L, RTN3, HDGF, ATP5F1B, PSIP1, MRPS22, ATP6AP1, HYCC2, DOCK8, CHERP, NF1, HSP90AB1, GAPDH, TPP1, FLNC, ILF2, EMD, PDCD6, DCTN2, FAF1, MIOS, SLC25A5, SMAP1, EIF4E1B, PHKG2, SF3A1, POLR1F, ILF3, CNN2, SRPK1, MAEA, SPTBN2, AURKA, CAPZA2, GPX4, CPVL, RPS27, EWSR1, SF3B4, GUSB, RUBCN, MON2, SERPINB1, SENP2, EPRS1, S100A8, CEP85, LARP7, CPSF2, RGPD3, PFAS, SEC16A, TOLLIP, DNAAF5, RPL34, COG7, RPS7, MAPK8, HDAC2, HADHA, CUL2, LARP1, RO60, OTUB1, DCAF11, TFB1M, EFR3A, WDCP, SLC25A17, FEN1, PGPEP1, COMMD8, SRP14, PEF1, UBR4, AIMP2, KPNB1, KRT9, PELO, EPB41, EIF2B2, MYCBP2, SMPD4, SERBP1, SRSF3, ACACA, DNAJA1, SLC25A4, CUL4A, DDX6, SRSF7, VRK2, NUP85, SHC1, TPR, CPSF4, TUBA1B, SSB, DNAJC17, RPL22, XPO1, NUP93, FBXO45, HEXIM1, EIF2S2, KBTBD6, RPLP0, IDH2, DR1, DDX42, SACK1H, EIF3L, EIF3I, DYRK1A, ST7, PLG, RACGAP1, IPO9, CACTIN, P3H1, SUN2, KIFC1, DDX23, DDX21, EDF1, GRSF1, FIP1L1, FCSK, DDX50, FUS, P4HB, IMPDH2, TUBGCP4, MRPS35, DAP3, PSMD9, SRSF2, SERPINH1, HSPA1B, TRPT1, DYNC1LI1, IPO4, ADD1, ALDOA, RPL19, RNF213, RBM27, ATP6V0A2, GEMIN5, PRDX5, RPS9, HNRNPL, RNF168, GTF2H3, ERCC2, RBM15, RPS12, RPS8, ZYG11B, TXNL1, TXN, EIF5A, RPL23, TBK1, LDHA, GRB2, NAT10, GCN1, PSMD13, H2AZ1, GTF2H1, PRCP, PARD3, SRRM1, CCT2, HMGB1, MRPS9, RPL7A, RBM26, MED23, AIP, TCERG1, STAT5A, ARIH1, RPS3A, DAAM2, YEATS4, PRPF40A, CEP57L1, CLINT1, CCDC141, KIF2C, CLTC, ACAA1, ATP6V0D1, EPPK1, CCT6A, POLDIP3, ELP3, MRPL33, MTHFD1L, SLC25A13, FAM76A, DRG1, NDUFAF4, TMPO, PSMA2, AGK, HMGN2, IQGAP1, DDX20, COPB1, DNPEP, PCCA, RIPK1, IPO5, AXIN1, CNOT7, LTN1, CSK, SCAF11, EIF2A, MIB1, TSN, KRT17, ABCF1, NAP1L1, NPM1, RIOK2, PSMD2, DDX47, SEC23A, RPL13, FCHO1, ASCC3, BARD1, TRIM47, PITHD1, HAUS1, ELP4, DOCK6, CTNND1, CCDC47, TRIM37, UBE2L6, TRIR, OGFR, SF3B6, FAF2, RPS15, CRIPT, KPNA4, RPL10A, ANXA2, MRTO4, BID, BOLA2B, MICU1, GARS1, PSMD3, RPS21, ACIN1, DYNLL2, SMARCA4, ISOC2, GLB1, SAMSN1, GANAB, PRPF8, HPS5, LRPPRC, CSTB, S100A13, S100A16, PPP2CB, PHLDB1, AP3M1, EXOC7, EIF2B3, KLHL22, DDX5, MED9, HMGB2, UQCRQ, DCD, SSRP1, NUSAP1, ATAD3B, NSUN4, CPSF6, FBXW5, NELFA, HSD17B4, RELA, GNB1L, PSMD8, GAR1, ISOC1, ACTR1A, SPTAN1, COX6B1, TRIM59, RPL13A, CLTA, RRP15, LRR1, CSTF3, ATAD3A, RPL9, INTS1, LYZ, G6PD, ERH, RNF187, SEC13, FKBP3, RPL27A, PHF6, PSMD10, SCFD1, EIF3E, AGPS, PPIL2, GSTK1, RAD23B, NSRP1, BRD3, PDCD7, SNRNP40, TMA16, EIF1AY, VPS13D, GTF2H2, CBX5, RPA1, PRKDC, BICD1, PARP1, RRM1, EIF3A, MPHOSPH10, SLC25A3, NCAPG, PSMD1, RAE1, BLVRB, SNAP29, BTF3, PDIA6, ACTL8, RBM39, ANAPC1, SNRPN, SEC62, NCKAP1, ABHD10, TRRAP, DCAF6, CEP120, ANKRD13A, GTSF1, COPS4, FBH1, DDX18, STMN1, OSBPL8, PNO1, BRD2, CTU1, FRYL, MTCL1, HNRNPA3, RPL10, AFDN, KLHDC2, CDK12, IQGAP2, DDX46, KHNYN, FAU, XRCC5, PNN, MED19, RPL6, KRT10, PISD, MTHFD2, PPIL4, INTS9, IMPA2, PLEC, RTF1, CARS1, NUP160, ENY2, KRT1, EEF1G, ANAPC4, IFT54, TRAFD1, HDHD3, INTS5, FBXO42, RPL24, FAAP100, YWHAE, HBA1, RABL6, NDUFA9, MAGEC1, DNAJC8, SFPQ, VBP1, INIP, KRT8, NES, TIMM44, ALDH1A2, ECI2, HGF, PSMA4, GNL1, CSNK2A2, CLEC16A, RPL12, CUL3, RPS28, YWHAZ, NUP210, TMSB4Y, HDGFL3, EXOC3L2, PRPF6, NRBF2, SF3B2, POLR2L, PIK3R4, TTC7B, ATP5F1A, HSPB1, RPL4, SEH1L, TMEM33, TBL2, DSC1, DCTN1, KRT2, ZW10, UVRAG, AP2M1, TK1, LARP1B, TNPO3, CLTB, IQSEC1, THADA, RABEP1, FBXO3, NCAPD2, CAVIN1, GSPT1, KCMF1, SON, REPS1, FTL, UBA6, MVP, CORO1C, FN3K, CNOT1, COMMD4, VWA8, LRRCC1, GFPT1, RPAP1, CNOT9, CFAP97, FAM76B, ESF1, CDC7, ATP6V1B2, HMGXB4, HDAC6, CTPS1, RPL17, LGALS1, CHEK1, VPS39, PTCD3, RPS2, PKP3, MKLN1, UQCRH, CNOT6L, THOC6, LSM14A, FNBP4, RPL5, RPS15A, FBXL12, TAOK1, SMCHD1, MTX2, ARL6IP4, CALM2, FBXW2, C9orf78, IGF2BP1, CFL1, NEDD8, NUP155, HMGN1, AP2B1, MYD88, RNASET2, CCT7, RPS10, CMBL, GPHN, OPLAH, DHX15, DNAJC2, HAUS3, MPP1, ATP6V1F, PTPN11, CCDC22, TKT, C12orf43, PICALM, RMND5A, DCAF13, PRPF19, TRIB3, PRAME, KARS1, WBP11, USP39, CEP135, MAGI1, SEC23B, SART1, RPS14, THOC5, HNRNPA2B1, RTRAF, HNRNPLL, CUX1, RSRC1, HSPA5, KLHL11, PSME2, PCYT1A, MYL4, HBS1L, NUP205, NUP188, EIF5B, NELFE, CSNK1E, ERP44, PCF11, NUP107, DECR2, MYO1C, PPP2R2A, ASCC2, APEX1, GPALPP1, CCNL2, SKP2, PLCD1, MRPL48, HPS6, GBF1, KLHL12, CCDC50, MAPKAP1, FBXO22, EMC7, NFKBIA, BTBD9, TRAPPC8, AP2S1, AMBRA1, SEC31A, BTF3L4, LRRC47, GPATCH8, BCLAF1, MMS19, DSTN, PRPS1, FABP6, EIF2B1, SCAF4, SF3B3, CHCHD3, HSPA9, SHMT2, RARS1, SUGT1, DNAJA2, C1QBP, EXOC5, MAN2C1, CDC42BPA, EIF2B5, SMU1, RUVBL2, RNF25, COPS7A, EPS15, PSMC2, KPNA2, COPA, PQBP1, NDUFS3, TRAPPC5, TMCO1, CAT, DYNC1H1, RAN, YWHAH, SNRNP27, EIF3M, DHX16, TXNDC5, NDUFB10, RPL31, RPS16, NRDC, AP5S1, NBEAL2, GLUL, HAUS6, TTC7A, EMC1, NELFCD, FLOT2, PPIG, BTRC, PHKB, TOMM20, HACL1, UGGT1, EEF1B2, LRRC40, VHL, BCKDK, FN3KRP, FAM32A, PIK3C2A, NARF, MACF1, EIF1AD, NKAP, SSX2IP, FRG1, DARS1, PPP6R1, PMPCB, P4HA1, VAC14, TXN2, NIPSNAP1, RPSA, NUP214, H1-10, MLLT1, CPSF7, ARHGEF1, PI4KA, SPG11, TUFM, FLG, CARHSP1, NUP35, YME1L1, NAF1, CEP170, HECTD3, KRT6C, SLC39A7, STXBP3, TRAPPC11, SET, MTCH2, SYNCRIP, CCNK, SUPV3L1, VIM, ERCC4, TBC1D10B, NOC4L, MOV10, INTS2, NMT1, RPS11, SNRPB2, SSR1, THOC2, SNRNP48, THOC1, CRBN, MAT2A, CDK11B, ING1, MANF, LYPLA2, BTBD1, OGT, KRT78, STRAP, PHB1, MIF, COPS8, PIK3C3, TBKBP1, DBT, SLC16A1, MACROH2A2, MOGS, ANAPC5, RBM28, COPS3, RPL26, FBXO11, FBXW11, YWHAG, GID8, TMEM102, UBB, VPS72, CYC1, USP16, HBE1, RBM8A, SFSWAP, VPS33A, TTK, RENBP, SAP30, SRPRB, SEC23IP, INTS4, PSMD4, FBXO33, HBZ, TRAPPC2, IARS1, COLGALT1, CSNK1A1, SLC25A1, MRPL47, SMNDC1, MED8, TUBG1, ADSS2, FADS1, MTDH, CCT4, PDS5A, ACADVL, SMARCC1, TYMS, TDRD6, SEC63, PSMC1, COPS6, DOCK7, USP15, QARS1, MDH2, TOR1AIP1, KLHL26, GCLM, PHIP, TOR1AIP2, EFTUD2, POLR2B, CNOT11, USP25, CUL4B, RING1, COL18A1, ALYREF, NCAPG2, TCAF1, TRIM58, DRC9, NCBP1, PPOX, AHSG, CAPZA1, DNAJC10, RPL7, HNRNPD, AP2A1, FBXO7, KLHDC4, RSRC2, COX17, ACTR10, NXF1, SF3A2, SOD1, NIFK, NUP133, PSMA3, MTOR, NLRC3, NEURL4, PCNT, BAIAP2, HSPA8, SYF2, RPS5, HSPE1, PPP2R1A, LRCH3, U2AF1, AURKB, AIFM1, H2BC12, TARBP1, RPS27L, KCTD7, LSM8, CDK2, CAPZB, RCC2, GMPS, CRTAP, WDTC1, ACTN4, ING5, MTIF3, HERC1, FNBP1L, COMMD1, CAD, PHKA1, GEMIN4, MAGOHB, PREB, MTCL2, H1-2, RNPEP, S100A7, CDK7, BECN1, GGA2, NPLOC4, CWC27, CXXC1, AAAS, CTTN, ANKRD28, ATM, DDB2, EIF4A1, DCAF1, FBXL15, CIAO2B, NIPSNAP2, UBR2, SNRPA1, EIF3K, UFL1, SMC2, U2SURP, BUD23, AP5B1, NUDT16L1, PPIA, PSME4, EXOC3, ANK1, SEC24B, RCN2, BLTP3B, ARMC8, SRRT, KLHDC3, UBAC2, ARVCF, FBXO21, TRA2B, RICTOR, TTI1, YBX1, CEP83, ACTA1, ANAPC2, UPF2, MAGEA9, IPO7, NGLY1, UTP14A, XPO5, RBX1, RNMT, SCFD2, DKC1, KCTD9, SF3B1, AP3S1, CTSA, VPS8, VCP, SEC24A, SERPINB12, DCTPP1, CALCOCO2, PKM, HERC2, FOXRED1, PPP4C, C19orf53, PSMB1, MID1IP1, PARS2, NRM, SCD, KDM1A, CLASRP, SERPINB4, GEMIN6, RNPS1, COPS9, SREK1IP1, BAG2, ATP6V1D, CAMK2G, NOP56, ESYT2, CFAP206, MTREX, VAPA, SREK1, NELFB, PUF60, FARSB, CISD2, RPL27, TUBGCP3, RPL21, RRP1, KNTC1, DCAF8, YPEL5, EIF3B, SNRNP35, SENP1, KRT19, COASY, DSG1, EIF4E2, DPY30, CCT3, AZGP1, ARGLU1, PBXIP1, PSME1, HAUS4, HP1BP3, USP20, RANBP9, CS, EXOC2, NUDT21, CPNE3, KLHL36, SNRPA, PSMD5, SNRNP70, TYK2, TIPRL, CTH, IPO8, SGF29, CWC25, KIF2A, CANX, TFAM, AKAP9, MRPL58, TMX3, RPS6, NME7, SPAG5, LUC7L3, CIT, GSE1, COPE, RPS19, GALNS, TAF2, AMMECR1, RPL15, U2AF2, SAP18, PPP1CA, RPL14, LONP1, HSPD1, PRPF3, GOLGA3, CMSS1, EXOC1, AMPD2, DNAJB6, HAUS2, PSMB7, ACLY, PIP, SRSF5, RPN2, SAP30BP, ATR, SDCBP, HADHB, TPX2, FBL, TSR1, NUP54, RBM25, TRIM27, HAUS5, MAGEC2, PAXBP1, SRRM2, GTPBP1, PDIA5, FBXL18, PLOD1, PRDX4, AK2, DDX17, MRPS25, PSMA5, MAP4, DSP, COMMD2, HBB, HNRNPR, TXNDC12, PABPC4, ARHGEF2, PML, CCDC124, LYPLAL1, LARS1, JMJD6, SQSTM1, FARSA, SRPRA, HSBP1, LUC7L, SUGP1, SCAF8, UPF1, UBE2L3, TOP1, RANBP6, GPS1, TSG101, RUVBL1, PRPF38B, COPS7B, VPS11, RPS20, FBXO6, MTRFR, MDN1, MAP1A, ZCCHC17, HNRNPH1, PSME3, CALU, PLK1, MCM4, RNPC3, MRPS18B, CSNK2B

Column: 41589_2023_1392_MOESM8_ESM.xlsx-Fig_6a-Unnamed_0
Caption: **Source data**  Unprocessed western blots. Statistical source data
Genes (87): DCAF4, CUL4A, BTBD9, LRRC14, VHL, FBXO42, SKP1, TOR1AIP2, AMBRA1, SPOP, FEM1B, FBH1, FBXO3, KLHL13, APPBP2, FBXL6, ASB3, LRR1, ERCC8, ELOC, LRRC58, KLHL11, DDB2, DCAF6, CRBN, FBXO21, DCAF5, DCAF10, FBXW2, DCAF8, KLHDC10, DTL, FBXW4, SKP2, FEM1C, DCAF16, KLHL12, KLHDC2, CAND1, FBXO9, DCAF12, SHKBP1, FBXW7, ELOB, FBXO38, BTBD1, PRAME, FBXO30, WDTC1, KLHL22, KLHL9, TRPC4AP, ZYG11B, CUL2, LRRC28, KBTBD6, FBXL20, BRWD1, FBXW5, CUL4B, ZER1, KLHL42, DCAF1, CUL3, FBXO22, FBXO7, FBXL15, FBXW9, CUL7, GAN, BTBD2, FBXO11, FBXW11, FBXL17, FBXL18, BTRC, KLHL5, FBXO6, DCAF11, FBXO17, CUL1, KLHDC3, FEM1A, KLHL17, FBXO31, DDB1, FBXO33

Column: 41589_2023_1392_MOESM8_ESM.xlsx-Fig_6g-active_CRLome_determined_by_N8C_Fab3b_profiling
Caption: **Source data**  Unprocessed western blots. Statistical source data
Genes (1637): CCDC22, DUT, ENO1, PTPRE, ATP5IF1, PLEKHO2, H3-5, WDR36, RCHY1, IMPDH1, PADI2, RARS1, RPLP2, DOCK2, NRDC, LYAR, TAGLN2, NCCRP1, HSD17B12, VIRMA, NCBP1, FBXO11, PGAM2, GLRX3, DOCK10, SYNE3, DHX58, FAM133B, PSMD3, DENND4C, RPL29, SPRYD3, CEBPB, SCAF4, PA2G4, NUP93, PPARD, HCK, VPS25, HNRNPLL, CARHSP1, SRSF11, MYH9, DSP, DDX17, TNIP3, EIF5, NT5DC2, BRCC3, PIK3R4, EXOC7, RASA3, LMNA, SAMSN1, RBM17, KIF23, PSMA2, FBXO9, H6PD, PPIB, RBCK1, DHX29, GOLGA2, MMS19, MRPL58, MBD2, PYCR2, BANF1, RPS15, ARG1, NRBF2, VPS41, HNRNPR, SNRNP200, ZFR, RPL31, MRPL14, EIF3F, LGALS3, DCP1A, PRKCD, UPF3B, RBM15, SQOR, PRPF38B, PHKG2, SNRPD3, TLN1, SNU13, PYGB, PARP9, SESTD1, ATP5F1C, KRT77, SRGAP2, POLR2H, CSNK1G3, FAM76A, SLFN5, GCLM, MPRIP, ALOXE3, ARL14EP, RPS26, ZZEF1, ALB, SGF29, EIF3B, ARIH1, AHCTF1, CAPZA1, ZNRD2, CEP83, INTS7, DNAJC10, DDX6, GEMIN2, GTF2F2, NUP160, CORO1A, IGF1, UAP1L1, LRRC58, CPSF1, APPBP2, PRKRIP1, DGKZ, RPS15A, NOSIP, RICTOR, MRRF, PSMD1, TMA7, UFL1, CXXC1, GART, SNX8, FBXL15, SLU7, PRDX2, SLTM, G3BP2, CNOT1, PRPF3, ELMO1, MAEA, GDI2, RABL6, SPRR2B, NOLC1, FES, APEX1, DDX18, CLTC, CELF2, TOP2A, PSMD9, H1-0, SP110, AIDA, SLC25A1, FBL, HP1BP3, POLR2B, LSM14A, GPX4, RBM10, LUC7L, SF3B1, KEAP1, WDR46, PRPF31, RUBCNL, TARDBP, CYBB, RFC1, UBTF, CDK17, RPTOR, KIFC1, SAMHD1, SFPQ, SNRNP70, TXNDC9, IMP3, RBM27, DYNLL1, SP100, CLTB, UTRN, PHF5A, TRIO, KRT1, HAX1, SARNP, SNRPE, ABHD12, RPL13, SPC24, FABP5, REEP3, NECAP2, ABCF2, TRIR, DDX56, PPP2CB, ANXA2, TMX1, INTS9, GNAI2, H2AZ1, LCP1, DNAJA4, YWHAB, BUD31, DNPEP, CMAS, PRKACA, RP9, PRP4K, HMOX1, RACK1, IFRD1, MACROH2A1, NF1, ABI1, FCSK, H2BC14, RIOK1, TMCO1, FRMD8, AP2S1, RBFA, VPS13D, SRRT, TUBB, KRT78, WDFY3, HADHA, FAAP100, PARP4, TRAPPC6B, SF3B5, ENDOD1, KLHDC2, IFIT1, DSTN, FLII, ZC3H15, SRSF7, BYSL, ING5, SMC3, PUM3, ARHGEF2, RBM25, HAUS1, ALDH3B1, H1-1, PPIL1, EXOC6B, CHD4, ACACA, EIF3H, NUCLEOLIN, TBL1XR1, COPS4, YBX1, SERPINB2, KRI1, SRSF1, CYCS, SNRPA, SSRP1, PRKAA1, AHSA1, CPNE2, DDX1, PNO1, ARHGEF6, YWHAZ, XAB2, PPP1R10, PRKAB1, WAC, CWC27, ATP6V1B2, HSPA5, NOP56, PSIP1, XPO7, PPAN, OGFR, NCF1, GATD3, PEF1, POLR2A, VAPA, RNF187, RPL22, ATP6V0D1, MITF, PSMD8, RPL15, MYO5A, UBR1, EIF3L, CARD19, CORO1C, RAC1, AP3M1, HSPA14, RSRC1, WDR91, UBR2, GID8, TRIM47, PDCD6IP, RPS9, PSMC5, PNP, CREG1, CAD, NEDD8, NMI, RRP1, HSP90AA1, G3BP1, LTF, KLHDC3, DSC3, NPM3, HNRNPA2B1, NFKB1, LPP, SEC24C, RABEP1, RAE1, ACTA2, PKP1, ELOA, CCT6B, SEPTIN11, CIAO2B, AP5B1, PAICS, ESF1, FLG2, ASCC3, WDR1, SRP72, HECTD4, NIBAN2, TXLNA, MTIF2, RPS17, CTSD, SEPTIN8, NUP54, NMT1, PARP1, GPATCH1, PDLIM5, BTBD2, TAMM41, PSME1, YIPF5, CWC22, NOC3L, SPRR1A, MYL12B, ARPC1B, CBX3, GPNMB, DAGLB, ADGRV1, SSR1, NELFA, FYB1, CLK3, KLHL9, SSR4, ILK, COPA, CCDC47, FLAD1, THOC5, PELO, MYD88, BST2, SPTBN1, ALKBH5, PPP2R1A, FAM76B, RPS2, AQR, DCAF5, RBM26, PCCA, CCT5, SF3A3, GNB2, MED1, HMGA1, SEPTIN2, NCKAP1L, HAUS6, EPB41L1, CRIP1, CUBN, RPS6KA1, AURKB, LEMD2, TMEM214, TUBGCP2, INTS1, SMARCA4, KCTD5, METAP2, AFDN, TRIM28, SKIC8, DNAJC8, KPNA4, RPL12, DERA, KRT19, ALDH18A1, EIF3D, CSNK2A2, YWHAH, RPL35, LIG1, PHKA1, PLS3, REPS1, CCDC124, LY6G6C, LRRC14, ACTL6A, IAH1, FBXW11, NEK7, BUB3, TEX10, MIB1, MCTS2, TAF9, IMPDH2, ATRX, GEMIN5, UHRF1, NAA40, SNRPD1, RBM8A, ERLIN2, SNIP1, PPP2R2A, ESD, VAV1, EXOC2, TOR4A, MOGS, NOB1, COL1A1, FLNA, SMARCC1, HECA, AFG3L2, PSMD6, CCNL1, ARHGEF10L, RPS13, SKIC3, PRDX4, FAU, NUB1, GMPS, EPB41L4B, PIK3C3, AP5Z1, THOC6, CYFIP2, SPTLC1, DDX21, MED14, VPS29, MPHOSPH10, PSMD2, TUBGCP3, PTOV1, USP5, ALDH2, XAF1, MYOF, FAM32A, ZER1, CDC40, DDX46, CCDC50, TPT1, RPS11, NUMA1, SMARCC2, UBR5, VPS13B, RPS6KA3, DDX41, TSN, ADD3, BTF3, CAMK2D, NLRX1, RPL18, PDCL, SKAP2, PCBP2, ALYREF, KCTD7, MTDH, C3, NUP37, UTP14A, MPP1, DEF6, U2SURP, ANXA7, RAD50, USP39, SHOC2, SF3A1, BLMH, CCNT1, RBM42, SYF2, SLC25A5, NIFK, PRPF4, LUC7L2, RNF40, TCOF1, ATAD2, DKC1, HSPB1, CARM1, NAGLU, LANCL2, VPS16, WDR43, SUB1, YME1L1, GSN, UTP20, SUMO1, P4HB, FEM1B, TRIM35, SRRM2, FRG1, RSL1D1, CCDC88B, CMTR1, SLC25A13, PPP4R1, FAM50A, ISG15, GATD1, OGT, ANXA1, FBXO3, CAPRIN1, UPF1, GTPBP4, SDCBP, COPS7B, NSMCE2, CMPK2, DIDO1, FASN, COPS5, HSD17B11, PFKP, ISY1, SMARCA5, MTCL2, HSPA9, NUP188, EIF1, CGGBP1, EZR, MTA2, PTBP3, DYNLL2, EDC4, VCP, CWF19L2, HDAC2, RPLP0, BIRC6, CBR4, CCDC9, VPS18, SF3B2, CHTOP, SPG11, CTC1, USP15, HECTD3, EED, CYC1, GEMIN4, NACA, PEAK1, OSBPL8, NHP2, AP4M1, RSRC2, PGK2, COXFA4, LETMD1, HERC1, SGPL1, CDC5L, MVP, LRCH4, KCTD9, DDX39B, PSMA5, RPL19, SPRR1B, CAPZA2, FKBP11, TRIP4, POF1B, MIF, AZI2, MAGOHB, COG7, HK2, IPO7, NOP2, R3HDM1, FXR2, UPF2, ADAR, BUD23, H1-2, NONO, BTF3L4, DDA1, TMEM43, TMEM11, GALC, S100A4, GATAD2B, RPL23, MRPL33, EIF5A, BCKDK, ASRGL1, EML3, CAPG, FIG4, CUL1, HAUS8, ARPC2, RPL9, EFTUD2, IRF4, RPS14, ZMYND11, CCT4, SPI1, AP2B1, RALBP1, DNMT1, KDM1A, DYNC1I2, RRM1, OPA1, HNRNPC, RPL4, LSG1, CDC42BPB, THADA, RANGAP1, YWHAG, CCDC51, CSNK2B, HADHB, NEDD4L, EIF3C, RBBP7, SIGLEC1, RPAP3, GBF1, NEMF, U2AF2, OTUB1, PABPC1, CAP1, RPL11, SAP30, RRP15, FTSJ3, GSPT1, MAP3K15, CLCNKA, U2AF1, DDX3X, TBC1D10B, PDXK, CARD9, RPL7A, PSMC1, DPY30, NOP14, RAN, PABPN1, CSF1R, HDGFL2, RANBP2, PRR14, TPM3, PDCL3, ABR, MAP3K5, UBR4, LENG1, USP7, NLRP3, PSMC4, PPP1CA, RCOR3, TUBB6, PI4KA, SLC25A3, CACYBP, SAFB2, HEATR1, SRPRB, S100A13, HERC2, SAFB, NAP1L1, SNX1, NOS2, SNX9, CD14, CHCHD3, EIF6, SNTB2, RALY, PNN, GNL1, SMU1, RIT1, PRKAR2B, VIM, FCER1G, CRBN, PAXBP1, CCT7, IQGAP3, DHX40, SHC1, TRAPPC1, GPHN, TGM1, RAB11FIP5, CNDP2, TAX1BP1, STAT1, AP2A2, DYNC1H1, CUL4B, CDCA5, TAF6, VCF1, RIPK1, PSMD7, KIF15, SON, PSMD4, TCERG1, LGALS3BP, LUC7L3, ISOC1, ADAP2, GAS7, SUPT6H, RPL27A, DYNC1LI1, CEP170, ANPEP, ARHGAP12, CUTC, DOK1, MTX2, HAUS4, TUBA1B, HSPA8, SNRPB2, WDR12, CNOT7, COMMD8, BRIX1, MAT2A, HNRNPM, RNF213, FBH1, PRPF40A, CYFIP1, SFSWAP, JUP, GOLGA3, PHKB, FXR1, EIF3G, VWA8, KRT72, RAI14, PHF3, SRSF2, DDX47, GAR1, TPX2, CDK18, SRSF4, SNW1, TAOK3, PAFAH1B1, KLHDC10, PLRG1, CD44, HNRNPA0, WDR33, TSG101, ARL6IP4, HNRNPH1, GATAD2A, LPXN, POLDIP3, SERPINC1, THEMIS2, CUL2, CCT2, HNRNPD, NXF1, CTSA, ENC1, HPRT1, LSP1, FBXO6, PDIA5, POLR2E, EIF3M, NUP153, SRSF3, SF3A2, DEK, COPS6, SEPTIN9, CAT, SBF1, MELK, HDAC6, SNRPC, FBXO34, KCTD10, TRAPPC11, PDIA6, MLLT1, GPS1, YWHAE, SNRPA1, NUFIP2, EXOSC10, PML, EIF3E, DNMT3A, LMNB1, SWAP70, NCOA7, CFL1, FKBP3, CTSB, HDGF, PELP1, APTX, HNRNPUL2, IL1RN, RND3, TTC7A, KLHL17, FBXO21, RPS4X, APOBEC1, TCF25, H2AC4, IRGM, MTAP, SCN2A, BCAS2, CCDC90B, TFIP11, CSNK1A1, PSMD13, IQSEC1, PHYH, SRXN1, RUVBL1, SUN1, PFKFB3, CTSZ, MKLN1, ISG20, PTER, GLB1, NCAPG, EMP3, FUS, THOC7, SAP18, PDAP1, EXOC4, RPL38, TRIM27, TMA16, ACOX3, PCBP1, ARHGAP30, HMOX2, RPS24, TBC1D15, DCTN2, KHSRP, RPL26, PMPCB, DNAJA1, RPS6, WDR81, EPX, NOP10, FBXO7, CCT3, EIF3I, EIF4B, NOC2L, NUP62, FRYL, SMCHD1, JAK1, ACAP2, ISYNA1, CTSL, DNAJA2, CRKL, RPL6, CAND1, KRT24, RPL28, EXOC5, DOCK4, NELFE, ARPC4, CSNK2A1, PRPF8, ORC6, MOCOS, DNAJA3, DHX8, AHNAK, STK3, NUP133, SNRPF, RIOX1, DHX16, PDCD11, PTGES3, ARMC8, RCC1, TRIM14, ATP6V1A, DDRGK1, SOAT1, PSAP, RRBP1, GLUD1, RIOK3, GPALPP1, RBX1, YY1, NDC80, EPRS1, TNS3, ATXN2L, MIB2, RBM3, COA5, SH3BGRL2, BOLA1, MORF4L1, H1-5, YAF2, RPL7, TOMM20, SIN3A, MANF, CNOT9, MTCH2, XRN2, EEF2, WASF2, ABRACL, ILF2, ARF3, H1-3, ARID1A, COMMD3, KCMF1, TUBB4B, CCDC43, SMARCD2, EXOSC4, HAUS3, TEC, MAP3K6, ARHGAP31, UQCRQ, HCFC1, FUBP3, NFKB2, AP2M1, GID4, HAUS2, PHIP, SLC25A11, TCEA1, HSPA4, HNRNPF, ZFYVE26, PPIL4, ACTR2, MCM3, ACIN1, FLOT1, ADSL, UVRAG, TPI1, STAG1, CEP131, CPSF6, RPS20, CA13, PRDX1, PPIA, SNX5, PSMA6, INSRR, DCTN1, RCBTB1, WDR82, RPS5, CTBP1, SEC24B, ARHGAP17, LYPLA2, TRRAP, MATR3, TGM3, CUL4A, KRT14, RPS28, ANXA5, TRA2B, AP3B1, RPLP1, PLCG2, NUP35, WDFY4, EEF1D, THOC3, LRRK1, MYL6, MCM5, HDAC1, TECR, PPIE, RPP25L, MTPN, ATP5PO, RPSA, SEPTIN7, RAB11FIP1, EIF4A1, PFN1, EXOC1, ARHGAP25, HEATR6, HYCC1, DPF2, RPL14, USP10, SREK1, ELOF1, DDB1, CPSF7, CORO2A, RASA4, CCM2, GRN, VPS39, KPNA3, ALDH16A1, DAP3, SAMM50, LSM8, THOC2, RCBTB2, ZC3H18, LIPA, SERF2, FNBP1L, PTPN6, EDF1, MCUR1, KRT10, VWA5A, CAPZB, MTREX, CPSF2, PRDX5, RFTN1, RPL37A, INTS5, CEP250, NIP7, DDX42, ELAVL1, HNRNPUL1, TMLHE, BMS1, VPS33A, LGALSL, CAPN2, SH3BGRL, MRPS6, KRT17, MLLT3, VBP1, H2AX, CTNND1, GUF1, MSR1, RPL27, CLASRP, CCDC134, WDR18, PSME2, KRT80, RPS21, MYO1E, FN3KRP, DOCK7, RTN3, DCAF8, YPEL2, ELOC, LRR1, SNRNP27, HNRNPK, PPIL3, IFI35, H1-4, ABCF1, AIMP2, NMT2, VHL, EIF2S1, ZNF593, SMC1A, SEH1L, SSB, TRPC4AP, PHF6, PDS5B, MKI67, PDIA3, STRAP, NSRP1, PDS5A, RIPK3, DCAF13, LRRC59, INTS6, KRT2, C4B, ARRB2, RASAL3, DHX15, STAT6, DOCK8, CPSF4, TTC7B, PITPNB, FANCA, NOP58, MYBBP1A, REPS2, HELZ2, LGALS1, EXOC6, PSMB1, RBM28, BOP1, ERLIN1, SPTAN1, MAP4, TOP1, INTS2, CIT, TXN, AKAP9, NUP98, RABGEF1, RMND5A, FBXL20, TRMT112, SLC25A4, NPM1, GTF2F1, HP, NELFCD, LGALS8, S100A9, PCLAF, BRK1, STK38, CCNL2, TK1, CNOT2, COG6, S100A16, CHCHD6, PPIG, MPEG1, RPS27, STIM2, SAP30BP, SRSF10, RNH1, ABCD3, PHGDH, HDAC3, ARHGAP22, PIK3AP1, EWSR1, KIN, CDK11B, SUZ12, TBL3, CSTB, PLP2, RPF2, TMPO, FTH1, CRIPT, PCF11, LBR, COG4, SERBP1, LDHA, RBBP4, KRT16, AMBRA1, UFSP1, MCCC2, HSPA1B, RRAGC, SART1, HMGB1, BTK, PDCD5, PURA, RPN1, RANBP9, TAOK1, DNAJC1, RPS23, RUVBL2, MAPK1, MYO9B, PHLDB1, FBXO30, IMMT, PICALM, MEF2C, DDX5, CSRP2, KRT73, CCAR2, PQBP1, SCAF8, HMGN2, RTRAF, SMPD4, SF3B6, H3C14, CSK, VDAC2, LIMS1, AHCY, POLD2, DCAF11, CALM1, SRSF9, SEC62, SKP2, YWHAQ, TRAM1, SF3B3, COPS2, RPS12, HNRNPU, LRRC20, EIF1AX, ACTB, RAD21, TAF15, S100A6, ATP6V0A1, TUBG1, COPB2, INTS3, LACTB, HSP90AB1, NOC4L, SNRPD2, TUBA1C, DPM1, TXNDC12, VAC14, LRRC47, PES1, KRT76, FBXO42, ATP6V1G1, FEN1, PSMC6, KRT5, ZC3H14, SRPRA, PYCARD, MYO1G, TRAPPC8, CYTH4, HMGA2, FNBP4, TCEANC2, RPS29, PIP4K2C, WBP4, IK, RANBP10, RPS3A, PRG2, ELOB, SRRM1, CHCHD1, HPSE, CEBPZ, XXYLT1, PHKA2, CPSF3, FLOT2, MYO1F, RPL8, USP9X, PDCD6, AP1B1, LRPAP1, EIF4A3, SEC63, BRD3, SPDL1, AP3S1, PTK2, HSD17B4, ZC3H13, WDTC1, BLTP2, SHTN1, ATOX1, DNAJC2, FTL, AKAP8, BRD4, RUFY1, GTPBP1, AAAS, CHUK, CNOT10, TPR, SUN2, SCFD2, PRSS1, NUP214, PRPF19, RPL18A, EIF3A, PPIL2, ACTR10, FGD2, OAS3, DCAF10, IPO9, GAPDH, RPL24, TOP2B, CUL7, ARHGAP45, NRM, GRB2, CHERP, WRNIP1, DRG1, PBXIP1, FBXO33, TOR1AIP1, ATM, NCAPD2, MED8, KLHL12, NUDT21, RBM39, KIF4A, PCNT, HSPD1, ENY2, TEP1, NUP50, IMPA1, SMNDC1, SPECC1, MON2, EIF2A, IPO5, PTPMT1, VRK1, WDR26, RPL10A, CLINT1, DNAJB6, SNRNP40, NUP205, LYN, PPFIA1, COPS9, RNPS1, HTRA2, CNP, SNX18, CAST, NUF2, CNOT11, RPL7L1, CKB, RRP7A, PSMB2, EIF3K, HNRNPA1, IRF2, FEM1C, HNRNPL, TRIM56, TRIM44, ATP5MF, MORF4L2, RBPJ, GSDMD, EFR3A, PTRHD1, GTF2E2, PIN4, USP24, NCOA4, TOR1AIP2, CTCF, RPL23A, RTCB, SF1, CSNK1E, MCCC1, PKM, RPS3, COPS8, ALDOA, PRPF38A, ASCC2, COPS3, NUP43, RBM5, UBC, ATF3, PF4, CUL3, EXOC3, HAUS5, RPL22L1, FIP1L1, TXNDC5, BOLA2, DR1, SRSF6, SYNCRIP, RPS16, NUP155, RPS25, DENND10, LGALS9, PAK1IP1, DYRK1A, EIF5B, SEC13, HAUS7, UBE2L3, SEMA4B, EIF2S2, BAZ1B, HNRNPDL, TCP1, COASY, RPL3, PLEC, P4HA1, POLR1F, DOP1B, EEF1G, ZYG11B, H4C1, CBLB, PYHIN1, SKIC2, RBM14, TIMM44, NOL6, LMNB2, PPP1CC, INPP4B, CCT6A, HPS3, INF2, USP25, DIAPH3, C1QBP, ERH, SPC25, KLHL22, CLTA, WDR5, CEP55, ACTN4, S100A11, FBXL8, UTP11, DBT, RNF31, ITGAM, RPL21, ADD1, LPL, ATG14, DECR2, PSMD11, ACTR3, PLK1, RPS8, RPS19, NUCKS1, CISD2, PSTPIP1, RALA, LSM2, AP3D1, TRIP12, BTBD9, KHDRBS1, PLEK, HMGB2, KRAS, NCBP2, MICU1, SKP1, RTF2, ARGLU1, COPS7A, PNISR, MSN, TXNL1, YPEL5, ADAMTS8, ZRANB2, ATP6V1E1, GRK6, EHD1, CDK2, MARCKS, PTBP1, ARHGAP19, EEF1A1, AUP1, HK3, BAIAP2, PARK7, TCIRG1, SRSF5, KRT6A, RCC2, MACF1, TRAPPC3, THRAP3, ZMAT2, WBP11, GLOD4, DNAJC13, PSMC2, SNRPB, MDN1, PCNA, EMILIN2, THOC1, KLHDC4, ACTR8, PRPSAP1, TUBB2A, RPL10

Column: 41589_2023_1392_MOESM6_ESM.xlsx-Fig_4d-Unnamed_0
Caption: **Source data**  Unprocessed western blots. Statistical source data
Genes (40): CUL1, COPS6, KLHDC10, KCTD9, COPS2, DDB1, DCAF1, CUL4B, COPS7B, CUL3, CUL4A, CRBN, KLHL7, UBE2M, ZYG11B, ELOB, VHL, SKP2, LRR1, COPS9, SKP1, FBXL3, GPS1, ELOC, ARIH1, DCAF16, BTRC, COPS8, COPS7A, NEDD8, FEM1A, FBXO22, GAN, DCAF11, FBXO9, DCAF10, COPS3, COPS5, CUL2, COPS4

Column: 41589_2023_1392_MOESM11_ESM.xlsx-Extended_Data_Fig_5a-Unnamed_0
Caption: **Source data**  Statistical source data
Genes (24): ZSWIM8, FBXL3, FBXO8, FBXO45, SKP1, FBXO21, FBXO38, FBXO30, FBXO5, FBXO3, BTRC, FBXO11, FBXW11, FBXL18, FBXO22, FBXW8, FBXO33, SKP2, FBXO17, FBXO44, FBXW5, FBXW2, FBXL15, FBXO9

Column: 41589_2023_1392_MOESM11_ESM.xlsx-Extended_Data_Fig_5a-Unnamed_6
Caption: **Source data**  Statistical source data
Genes (20): LRRC58, ZER1, ELOC, FEM1B, KLHDC10, ASB6, RACK1, LRRC14, ZYG11B, APPBP2, ELOB, KLHDC1, VHL, FEM1A, PRAME, LRR1, ASB3, KLHDC2, FEM1C, KLHDC3

Column: 41589_2023_1392_MOESM11_ESM.xlsx-Extended_Data_Fig_5a-Unnamed_12
Caption: **Source data**  Statistical source data
Genes (40): KCTD21, KLHL22, IVNS1ABP, ANKFY1, KCTD5, KLHL18, BTBD9, KCTD7, ZBTB10, LGALS3BP, SHKBP1, ARMC5, NACC1, KLHL17, KLHL41, KLHL27, KLHL26, BTBD2, KLHL7, KLHL9, GAN, KLHL24, KBTBD6, KLHL11, KEAP1, ABTB3, KCTD12, KCTD3, KLHL12, KLHL13, RCBTB1, KLHL23, RCBTB2, KLHL42, ABTB2, KLHL8, KCTD6, KCTD9, IBTK, ZBTB1

Column: 41589_2023_1392_MOESM11_ESM.xlsx-Extended_Data_Fig_5a-Unnamed_18
Caption: **Source data**  Statistical source data
Genes (42): DTL, GNB2, NUP43, DCAF10, WDR59, DCAF4, SKIC8, DCAF13, TOR1AIP2, DCAF8, DDB1, DCAF12, WDTC1, WDR26, DCAF16, GRWD1, PWP1, DCAF1, BRWD1, FBXW8, PHIP, PAFAH1B1, DCAF11, WDR12, CIAO1, DCAF5, DDB2, TLE3, RBBP7, DCAF7, RBBP4, CRBN, WDR5, DDA1, TRPC4AP, DCAF6, ERCC8, FBXW5, WDR82, SNRNP40, AMBRA1, SMU1

Column: 41589_2023_1392_MOESM11_ESM.xlsx-Extended_Data_Fig_5b-293T_cells_treated_with_Indisulam_IND_compared_to_DMSO_control_SBMs_with_CV_15_were_filtered
Caption: **Source data**  Statistical source data
Genes (33): DDB2, DCAF4, ERCC8, SKIC8, DDB1, DCAF8, DCAF13, WDTC1, DCAF10, AMBRA1, GNB2, WDR26, PAFAH1B1, DCAF7, CRBN, CIAO1, DCAF16, DCAF11, DCAF6, SMU1, NUP43, DCAF12, PWP1, RBBP7, TRPC4AP, SNRNP40, WDR82, DCAF15, DTL, DDA1, DCAF1, FBXW5, DCAF5
